Paper: PMC9241446 (part 23 of 50)
Source: Rummagene, which extracts columns of genes from supplementary tables. Genes are given as human symbols even where the study used another organism, and not in the table's order.

Column: DataSheet_1.xlsx-Supplementary_file_1-Unnamed_55
Caption: R-packages limma (28) and clusterProfiler (29) respectively. The gene set libraries for GSEA ( **Supplementary File 1**)  Gene set library for GSEA  Click here for additional data file
Genes (862): POLR2I, EHD1, IGFBP5, FGR, ACE, MMP8, HPN, FZD7, MYDGF, CTNNB1, ADNP2, DLG4, CREBBP, PANX1, PIK3R1, PRKACB, PRKDC, IGFBP3, WDR48, LSM5, CRYAB, KCNB2, RGCC, GTF2H1, PSME2, NECTIN1, NUSAP1, SURF6, PSME1, SRPK2, GTF2H5, SOX9, RPL34, CARD16, SLC30A10, RIPK3, LBP, CDK5RAP1, TIRAP, BIRC2, M6PR, PLCB2, OMA1, ELP4, BRSK2, PRTN3, NUTF2, TXN, SBF1, IL1RAPL1, SLC30A1, CDC42EP5, BMP2K, SLC38A3, TSKU, BCL10, UBA52, TGFBR1, MMP21, CYRIB, PLBD1, MDM2, VAMP2, SYT1, C5AR1, TMEM150A, ATP5F1C, SEMA3E, POGLUT3, CNGB1, ITCH, PIGU, TLR6, NME3, BAAT, EIF5A, ENO1, BTD, PARP1, PKN2, SIRPG, BCR, BAZ1A, NRDC, OCLN, CDK5RAP2, ARL6IP5, ZDHHC2, UQCRH, RABGAP1, GBA1, LAMTOR4, PPT1, NELFE, CENPA, DYNC2I2, NUDT5, CD46, RPS27, IL23R, HTRA2, ATP6V1B1, PDGFA, KDM3A, OR4M1, ERFE, MPHOSPH10, PSME3, SEC22B, PTGFR, CDC37, SAPCD2, BRINP2, COL3A1, BET1L, ITGB1, SLC26A3, ANP32A, FHIP1B, LRRC4B, HGS, PPARD, BAZ1B, ZNF256, TNFRSF10B, ARHGAP1, PMEPA1, ST8SIA3, POLD2, FBXO7, ATP2B4, FGFR3, RAD50, CAMK2G, CCL20, GLI2, FZD4, MALSU1, CDK5RAP3, TADA1, GATA1, ICAM1, NDUFAF2, ZBTB7B, C5, TFB2M, COX4I1, MRPS12, VPS26B, FGF3, COX5A, ATP13A4, DMRT1, IL12B, MYLK3, MAP4K4, BTK, NLRP10, ADAM17, CACNG8, KLF14, PARP3, ADAMTS1, CCL1, KRAS, HSPD1, RAB33B, PPP3R2, RAB7A, INPP5F, KCNMB2, LGMN, GDF5, AKR1C2, RB1CC1, SPRY2, TRIAP1, CTSC, RPS29, OSBPL1A, TOPORS, PIK3CB, DNM1L, TEX10, INTS7, CLN6, FZD6, BTC, ZNF598, OSGEP, NCAPD2, IRF3, BMX, PTGER2, RAD51, PTPN18, BMP7, CYP11A1, SYT11, TRPM2, FGF12, COBLL1, PRKCA, CHMP2A, UBB, UPF2, ATRX, SLC39A12, SERPING1, FN1, NTNG1, SFTPD, NECTIN3, HEY2, TBL3, HIF1A, BRCC3, LTBP2, TRPC6, CORO1C, PLA2G3, TAF8, RTKN2, PTEN, GREB1L, DTL, RGL1, HACD4, NOX1, CD109, PPP2CB, PBX1, NXT1, IL17D, GOLGA4, SPDYE2B, LYN, COL4A5, PRKD2, ITM2C, POLK, KMT2A, RAB9B, PARP10, POM121C, SLC11A2, KIR3DL1, LRRC4C, STRADB, DLG1, RHOA, ITGB7, PSME4, TMEM88, RIMS1, RPL39, CLEC6A, TPX2, PPP1R11, OXTR, PDGFB, PPP1R1B, PSMA2, SLA2, SNCAIP, BST1, CD93, ARFGAP1, HEYL, HLA-DQB2, PSMB5, EP300, GABARAP, GLDC, RPS19, F2R, CDH13, CD38, ALKBH5, BIRC5, GNB5, ZNF140, PRKCZ, CHSY1, U2AF2, IL6R, ARHGEF6, PIM2, ETFB, SERPINF2, NFKB1, ABCC9, THOC1, CRMP1, CARD19, RPL31, TMEM102, ASNSD1, CEMIP, HTR1D, ODAM, PCBP2, CLCA2, PSMA5, RAB39B, GJA1, ACRBP, ENO4, PIWIL2, SRM, IL1A, RNPS1, WAS, TUBG2, CHMP2B, TWIST1, VASP, MLXIPL, NDUFAF8, EZR, PSMD3, ACAA1, GPR176, TBK1, SRPK1, POU5F1, ATF4, EPS8L2, EIF2S2, PIN1, TBL1X, FMR1, PCID2, FZD9, SLC8B1, CCL7, RAB5C, EXT1, ZNF385C, ACADL, USP21, WWC1, GPAT3, PLA2G4B, MRPL37, MEF2C, SIAH1, UNC119, ARHGAP19, ARCN1, SLC24A5, FXYD1, NLRP3, EBP, CGA, TTR, NPFFR1, PHB1, FABP3, TSLP, NOTCH1, VAV3, IL21, SRGAP2, ABTB1, ERAL1, OLA1, PRKCD, FKBP1A, SCN5A, SCN7A, PYCARD, STMN1, LIPC, RAD18, DISC1, CCL5, GRIA1, NLRP11, SPI1, ACSM1, IL1B, CST9L, ZFYVE28, STK25, POLR2D, H2AC7, MAP3K10, UBC, P2RX4, IL18R1, DPP10, YTHDC2, PLPPR3, KLRK1, THOC5, MGST2, HYAL2, LEFTY2, TSC22D1, TPR, LGALS9, CSNK2B, LILRB1, RGS3, BOLA2, JUNB, SLC2A4, OR2A4, CALCOCO2, TACSTD2, PRKAR2B, NLRP12, CD19, ABCA6, GRIN2B, SMURF2, SYNPO, RIPK4, BAG6, INHBB, NEDD4, HDAC4, TTN, TRA2B, GLCE, COG6, CDC42EP4, RRS1, IL6, MUS81, DTX3L, MRPL44, RANBP3, PRKCB, AGER, IFNGR1, RIPPLY1, CALCOCO1, PHKA1, PSMB8, TIMM13, VEGFC, WDR4, CCND3, HCFC1, ZNF24, DAB2IP, SDHAF2, BBS12, FARSA, ADSL, CCT7, CUX1, CARD9, GADD45B, PMPCB, CDK6, BAP1, CYP8B1, CYP1B1, TBC1D3L, CACNB2, CSF1R, NUDT4, NUDT21, GAD1, MIF, MAP2K2, CD8A, PLA2G2C, SPP1, NLRP14, GPIHBP1, FGFR2, MYRIP, DUSP6, PPP1R12A, BRINP3, GNB1, TERF2, GSTO1, BCL2, CSNK2A2, ARSF, CDCA8, BLZF1, NDUFAF7, DMD, LCK, PDE4B, TNFSF10, UNC119B, ACSBG1, GRIA3, WNT2B, RIOK3, FLG, WNT7A, SOX4, BTN2A2, RCOR1, VPS41, ADGRB1, RNF123, RCSD1, TIGAR, WFDC2, SDCCAG8, CFAP43, ANKDD1B, WDR45B, DUSP4, UVSSA, AGGF1, EPGN, PLA2G4A, SPPL3, CD274, ARFGAP2, RNF166, IKBKB, NKX3-1, FOS, MED25, GABRG3, ARHGEF19, PDGFC, DDC, CERS2, MRPL10, VPS13C, AKR1C3, RPL30, FSTL3, PAK5, CEBPA, FTH1, VAV2, TRIM31, TAB2, NR1H2, HTATSF1, GDF2, SDCBP, KCNMB4, RASSF2, TCF12, PSMA1, PSMA4, CUL1, CD276, RNF168, GULP1, NOTCH4, SOST, ATF5, PICK1, STRC, ITGB6, ZC3H12A, CCL8, AK3, MARK1, BRAF, IRS2, TCF4, GZMB, NUP62, PLK1, LSM2, PEX5, H2BC3, RPS24, BTBD3, LEFTY1, STMN2, OR14J1, RAB13, DEPDC1, OR5P3, HRNR, NHERF1, NRP1, PKD2, FLCN, DHFR, IRS1, STX2, SMAD6, MKLN1, DDB2, KAT5, TGM1, RNPEP, HGF, LCE1D, TPT1, WNT10A, RAD51C, HHEX, WWTR1, CMC4, SDC2, AMIGO1, BST2, CCR1, KLK10, RMI2, FLOT1, CD151, PLPP3, RPL6, WNT10B, MYOG, HLA-DRB4, RPS25, EIF4EBP1, CDC6, CHUK, NUDT2, IGF1, FARP1, SERP1, MAP2K6, PPM1L, CDKN1B, PATL2, KCNJ2, SLC45A3, PIAS2, FZD5, TDRD9, MAP2K3, GABRR1, PLA2G10, DNMT1, PRKCG, CD40, DHX34, PRKCQ, PARD3, TSG101, EIF4G1, FANK1, IFI30, G6PC2, INSR, MGRN1, TNK2, HHAT, CP, TAF9, SYMPK, AMBRA1, TBC1D7, ZIC1, SKIC2, FBXL7, PNO1, SAE1, BAIAP2, CD1D, ABL2, ZNF383, GPR35, TYROBP, GGCT, ARSJ, SFI1, GADD45G, PGA5, TCF7L2, XRCC5, PRIMPOL, MUCL3, KDM4D, ATP6V0A2, IPO7, H3C1, CUL3, SLC17A2, GRB2, TP63, PRKD1, TBX3, CYP17A1, TLE5, STK11, MAPKBP1, SLC30A2, RAPGEF2, BRIP1, PRKACA, PKIB, TCF7, MGST1, TLK2, CTAGE8, CREB3, ATP6V1F, CCDC126, PIP5K1C, MLLT3, RAB27B, SOD1, CD40LG, ALOX15B, NDUFS6, GATA3, TYRO3, LPAR2, HYKK, VPS26A, ZRANB1, ARPC1A, DEAF1, VAMP7, DDT, SMS, RPA2, PDE8A, RYR1, H3-3A, IGF1R, CDKN1A, GNPAT, PIGP, C3, SLC6A19, IRS4, ATG7, GTF2H2C, JAK2, PTK2B, ALDH2, WNK1, MARF1, ADH7, PLPPR5, RBPJ, MUC21, PTPRS, GXYLT1, GORASP1, SPHK1, TIPRL, PSMF1, INSRR, GCM1, MRAP, NOC2L, MTOR, C7, FLNC, EMP1, A4GNT, AEN, NGF, SH3RF1, PLK2, TBC1D3, KCNMA1, SYS1, PTGES3, SESN1, TBX2, RFTN1, GREM1, FOXB1, TBC1D3E, BCL2L1, GRB7, TBC1D10A, PCDHA2, CSNK1E, TLR9, ANK3, SHPRH, NMUR2, SLC6A15, POLDIP3, C2, KGD4, PSMA3, RAG2, MYOM1, SPARC, GPM6A, DEFB114, JAG1, PDGFD, EGR1, LAMB1, NPC2, SERPINB12, DDAH2, STT3A, BMP4, TUBB4A, CYB5R1, CCL17, HYOU1, HSPA2, SPAAR, CDH10, PIP5K1A, MPV17L, PILRA, ANAPC5, PRKAR1B, TNFRSF11B, KIFC1, PRKCE, CDC42EP2, MMP14, PDHA1, COMMD1, ERCC3, PICALM, RHOG, CYP7B1, THBS1, PKMYT1, RND3, THOC6, SNF8, PIAS1, PRDX3, CACTIN, HRK, PSMD4, CTSB, INCA1, KLK11, IL10, SOX6, NCR1, CCL16, FGF16, NFATC1, PLCG1, CLCN1, RAB41, DIAPH1, TTF1, PRRC2C, ANXA3, CALCRL, SLC44A2, FLT3, TFG, TRAPPC8, GCNT2, NCKAP1, LIPG, RTN4RL2, TGFBR2, SLC6A4, CTTN, SACK1G, MPIG6B

Column: DataSheet_1.xlsx-Supplementary_file_1-Unnamed_56
Caption: R-packages limma (28) and clusterProfiler (29) respectively. The gene set libraries for GSEA ( **Supplementary File 1**)  Gene set library for GSEA  Click here for additional data file
Genes (836): TRIM36, ZBBX, CRYAA, OR4N2, ZNF703, PLPPR4, ARNT, EIF2S3, ANKRD33B, CISH, PDZK1, NPS, FGFR1, LONP1, MGLL, SLC25A28, ITGA5, UBE2R2, TBC1D3K, ATG7, CAMK2B, PSME3, SCN9A, MAP3K14, CHST5, PRKACA, STON2, SLC7A5, ATP5F1C, LSM6, CFD, SLC8A1, CYBA, RAB13, TYSND1, RSF1, GJB7, PLPP3, AXIN1, STAT2, EIF4G1, NOTCH4, GRPEL2, BTRC, ICAM2, ZNF28, DAPK2, RIMS1, SIRT6, DLG3, EPB41L4B, MKKS, F2RL1, TCIRG1, CREBBP, GSTM2, DHCR24, XPC, SLC2A1, SOD1, FABP4, NPFFR2, CUL3, CDKN3, PIGQ, FGF7, ARPC2, PTHLH, ERRFI1, EIF6, ABHD16A, SMURF1, USP22, CASP12, SETX, UGT2A2, FRRS1, GRB2, ARHGAP6, ZFPM1, SF1, PTK2, HEY1, TPR, TRPC3, PARD3, MYOC, ANXA4, PCDHB10, PLK3, METTL3, FGF1, F11R, PRODH, PDE4A, CTSG, PSMA6, GSTP1, KMT2D, LCE3E, SDF4, CASK, MMS22L, PTAFR, BRCA1, BTK, ABCD3, RBM4, BHLHE40, EEF2K, HSPG2, RASSF9, SLC6A14, NRP1, CCL26, ABCA5, NDUFS5, GPM6B, HTR1E, FER, ATP2B1, TRPM3, ZNF263, PLCG1, GNG11, LTF, PSMA2, H2BC18, MRPS16, IGFBP6, BIRC2, HOXD3, THAP12, RFC1, VCX, BRCC3, RPL3, SPRED2, PNLIP, WNT10B, PAM, ANXA3, ZNF12, SKIC8, CCL19, MIP, MT-CO3, SACS, VEGFA, TDRD12, CD109, HPX, ADH7, KIF11, WDR45, FCGR2B, SLC22A31, TERF1, PRKCI, OTUD7B, PLA2G4B, NR4A3, NUP62, FN1, LSM4, CENPA, PFKP, IRS4, IFNGR2, MAPK3, LIF, ARPC5, SORBS3, NUP133, LMBRD1, HYAL3, PKIA, FYN, PRMT1, PSME1, PRKD1, HLA-DRB3, RAPGEF3, CORO1B, TRIM32, SNIP1, PRDX3, MAP2K1, AKR1B1, TAB1, ARL3, SESN2, MFSD2A, BMP8A, CCND2, SIRT1, PDGFB, LINGO1, BCL2L1, KRAS, APOD, UPF1, GM2A, ARL6, POLR2J, LSM11, ZC3H12A, PSMA3, P2RX2, UBC, PSME4, PSMA5, MRPL45, HLA-DMB, NCBP2, AK9, SSTR5, SOX9, ALDH1B1, BIRC5, ABO, GATA3, IPO8, MCOLN1, ECD, CCR2, IL17A, B4GALT7, SRI, MAP2K2, NR1D1, HKDC1, TCAF2, FLOT1, BCAN, WNT7A, HLA-DQB2, P2RX3, LPAR3, PIK3R1, CD36, RYR2, GNG13, SOX17, APOE, MMS19, EDN1, LPAR1, FBN2, NMUR1, PIK3CB, NODAL, RB1CC1, STAP1, ADPGK, LHB, OS9, CDK5RAP2, NUP42, CCL2, FADS2, PTEN, HLA-E, PSEN1, VASP, POLRMT, NLRP14, PRKCG, TBC1D3L, INSR, KIF9, PRKD3, BCL9L, LTBR, ORM1, VPS37A, ATP13A2, MVK, HYOU1, FOXJ1, PHB2, ATF6, ABCA7, RPL3L, PCDHA1, SYT10, LAMC1, RPS25, COPS7A, NLRP10, SERPINH1, IFIT1, POLE, B3GNT6, TRERF1, TNK2, APOA1, THUMPD1, HRC, ZDHHC3, PRNP, VAMP7, SULT1B1, ARSD, ARHGAP18, CNGB1, BRIX1, DEFB103A, IRS2, MED20, DLG4, SLC26A2, GFI1, IL17RC, HIF1A, UBA52, GNB1, ANO4, NCOA3, NOTCH1, TNFRSF10A, NOTCH2, RBL2, VAMP2, WNT3A, UNG, MDM2, UQCRH, RANBP2, NDUFAB1, REL, POP4, LARP1, MYC, ZP3, ECM1, DDIT4, FSCN1, CSRNP1, SIX1, KCNJ13, PLA2G4A, THOC7, SRPK2, NFATC2IP, PRKACB, GOLGA6D, CHAT, FGFR2, APOM, IL23R, LGALS7, OVCA2, TAF1, PIK3C2A, GP2, GSTT1, POLK, UBB, RAD52, HDAC3, BCL6, CSNK2B, GDF5, GABRG1, NUP188, PPEF2, TSPO, DMPK, BBC3, BAZ2A, PKMYT1, TNFSF11, CPLX1, SLIT1, ADD2, RDH8, PPP1R13B, DDOST, RAC1, CD27, GPX1, TRIAP1, FGFR4, ARPIN, EPB41L3, JUN, RBPJ, PRDX4, SFTPA1, OMD, FOLR1, FFAR2, ATP2B4, TXNDC12, NR2E1, CDC27, DSTYK, SLC38A7, RAET1L, WHR1, CLCA1, TRPM1, WWP2, CENPM, IER5, VCL, SRC, INPP5A, PDGFD, ADH5, B4GALT5, CENPE, CHST11, INS, DUSP1, INHBA, EZH2, ICAM1, CSF1R, POU6F1, TAF9, ARL6IP5, USO1, HTR3B, CDC42EP4, ST14, AIMP1, FASN, MT-ATP8, HACD4, RPL39L, FOSL1, ARPC3, GLRA1, CNEP1R1, HMGCS1, PLCG2, PAQR3, USP10, PLPP2, PPT1, DEAF1, PPM1B, RAP2C, CDKN1B, APOB, SGCG, SRPRA, PTPN13, TMEM198, OR4D9, MRPS11, RASGRP1, HMOX1, SYNCRIP, MIF, GOSR2, CDKN1C, NTRK1, TYK2, MRPL39, CDC40, GAS1, CRY2, SDCCAG8, PRKD2, AFF4, PLA2G4F, ZNF140, BORA, AIRE, CCDC22, C6, CCL5, PAX2, RIMS2, FERMT3, DUSP5, IRS1, DNM1L, GDF2, INHBE, SYNJ2, VAMP5, INSRR, MPHOSPH10, BIN1, CHMP2A, PIAS3, ZFP36, DHX15, ITGB1, ARPC1B, SCN1B, ZKSCAN3, RNF144B, MAP3K10, CAV1, C3, VPS26A, F2R, RPS26, GHRHR, PRKDC, IBTK, IL2, SOX4, CSTF2, ATP6V1C1, RPL38, ANAPC5, CHKB, CD28, POM121, AK4, AP1S3, SMAD5, INPP5K, IL10RB, ATP6V1B2, AZU1, TNFRSF10B, PIN1, JAK2, GRM5, PSMD4, STOML2, TUBG1, CBL, SELL, PPP1R12B, TP73, NELFB, CCL25, APC2, CTF1, NEDD4, CCL7, LGALS3, WNK2, FZD9, ARTN, TRIO, GABARAPL2, THY1, LMTK2, GML, SMAD4, HAUS6, VTN, GLIS1, TAB2, SMAD9, PLA2G3, LYN, WFDC1, AKR1C1, MEFV, NME3, COX6C, LRRC4C, IL22RA2, ARC, PMAIP1, ATP5IF1, CAMKK2, TNFSF13, PDZD11, TRIM28, CEP72, NME4, HMGCS2, SOSTDC1, FZD3, EIF2AK3, COL6A3, RUVBL2, CHMP3, EIF4EBP1, TNFSF10, INTS4, BTN2A1, LRRC19, PTK7, POLR2D, SCN1A, GNS, SRPK1, MAP2K3, RAD18, CRIPTO, TFRC, ARCN1, PID1, IL22, BIRC3, CORO1A, DDX52, IL17F, NKX3-1, CALR, F2RL3, JUP, SLC38A9, CACNB1, ACAA2, SDCBP, EGLN1, PRKCA, DAB2IP, RAB8A, CDKN1A, GTF2H2, ELANE, HEATR3, KLHL18, ZNF326, WNT7B, THBS2, LCK, CALCR, SS18, ZNF335, SLC52A3, RCAN1, GCNT2, CSNK2A1, IFNG, CSNK1E, PRPF6, POLDIP3, EPS8L3, TNFRSF4, WNT2B, POLR2A, ADRA2C, GDF9, NR0B2, ABL1, ARPP19, FHL1, UQCRB, PAF1, PRKCB, HSPA8, TRAF6, RPH3A, GRIN2A, UNC93B1, SMPD2, HTT, STN1, STMN2, GNB4, ARHGDIG, HDAC1, DAPK1, DHX58, CSTA, PMPCB, SYT6, DDX60, ZNF24, PDE1B, VCP, CGA, CTSB, CDK4, PTK2B, CPA1, CLN8, DOCK5, MACF1, IGF2BP2, ALKBH1, ADAM17, BAP1, BMP7, FAN1, SPIB, RAB27B, MYOM2, FAT2, FASLG, SAR1B, PLK2, ART3, DCAKD, ATP2A2, MINK1, LAMA2, STAT5A, PIP5K1A, WFS1, KCNMB3, FGFR3, PDK2, C7, ZNF365, PROM2, CCL22, EXOSC9, XIRP1, CGNL1, RTCB, CREB1, CDC42, DHFR, EPHB3, NFKB1, XPA, ADAP1, B3GLCT, USP9X, TAF6, ART4, PHB1, PLCB3, BMPR1A, BRSK2, CDC42EP1, CLEC6A, ITGB1BP1, KCNJ15, JUNB, UNC119, CDH20, BACE2, MRPL38, FZD5, NFKBIB, ELMOD1, AGFG1, SMO, IRF5, SEC61A1, RHOBTB3, CCL4, SLC11A1, RIGI, TTBK1, IL1B, NUP107, CRK, SPDYA, VSX1, KRT32, RANGRF, TRIB1, DCC, SPHK1, VEGFB, EHD3, TP53I13, FXYD4, EIF5B, TJP1, TIAM1, PGP, CREB5, RPL10A, NDUFV3, ST8SIA4, PDGFC, SLC10A3, ENG, RPS28, ADGRG1, DCP2, TCF21, MAPK9, EBP, TRAPPC8, CSTF3, TRIB2, VAV3, POM121C, TREX1, IGF2, SFN, DEFB128, AGBL1, MAP2K7, NCF2, CTSZ, KLK6, PSRC1, IL18, OR7A10, PRTN3, RGP1, CTSA, NUCKS1, DXO, NEDD4L, SLCO1A2, WNK1, RPS24, PSMB5, F2, CILK1, NOX1, PSME2, ARSG, RPL5, CERS3, SSRP1, PSMB6, ZEB1, OCLN, RAB17, CTNNB1, PRKCD, CAMSAP1, CCL16, CST4, COPS7B, PLS1, BAAT, PSMA1, MRAP2, CREB3L3, IGF1, PIK3CD, RTP5, TBL3, BIRC7, GSTT4, SPARC, CD180, PLCB1, PDGFA, FERMT2, RIPK3, DECR1

Column: DataSheet_1.xlsx-Supplementary_file_1-Unnamed_57
Caption: R-packages limma (28) and clusterProfiler (29) respectively. The gene set libraries for GSEA ( **Supplementary File 1**)  Gene set library for GSEA  Click here for additional data file
Genes (841): CCDC91, SIX3, GRIA1, HTR1B, GPM6B, THRB, UNC5B, CDH23, IFNGR2, EVI5L, SAR1B, CCNB1, EP300, DGKI, GHRL, PDGFA, OXTR, PTH1R, NR4A1, NECTIN2, ALDH2, KCNMB4, SNX16, WRAP73, LRTOMT, BMX, SLIT3, ATF4, MLXIPL, PHB2, INS, PTP4A1, MYO9B, CAND1, CHCHD10, IRF8, MAP2K1, PSMA1, SNW1, LRTM1, PRKCQ, TBC1D4, VAMP1, NDUFS4, ZNF304, LSM4, ABCA8, SYT5, HPN, ALDOA, STAB2, SRP14, NR1D2, HLA-DMB, SOX7, VTN, MDM4, RASGRP3, ATP2A3, DAXX, TGM2, PLK2, EHD4, PIK3CD, ANKRD34A, PRKACA, ACTL6A, TBC1D3H, CABIN1, ATP8B1, PIK3R1, HYAL2, PLS3, LCE3B, SLC30A5, CCL18, AAAS, SIRT2, KCNMB1, IRF5, GATA6, CHAF1A, TGFBR1, ITSN1, RPA3, CYP26A1, NCR3, DAPK3, CUL1, CSNK2B, MTCL2, RND3, HELZ2, RSF1, CHUK, IPO11, SEC31A, CHCHD5, LARP1, SLC6A13, PSEN2, AR, SGCD, BET1, TRIB3, PRDX4, CNKSR3, IPO7, CCL25, NFATC4, CYP4V2, TSLP, GLI2, HACD3, TTN, PIK3C2G, PKD1, TRIM65, EVI2B, SLC6A12, CDKN1A, ATP5IF1, PLA2G2D, CD46, PLCB4, HADH, NCOA4, SKIC8, FBXL5, NUP37, PEF1, DYRK1A, OR5P2, DEFB135, ASIC3, MACF1, NUMA1, CBFB, KYNU, UNC119B, COL4A4, GLRA2, LPAR2, TLR6, PSMD4, APOBEC3A, ANAPC15, JUN, ARL3, LAMC3, SPIRE2, PRKCB, UBB, NTRK1, PADI4, RRP9, MGST3, FZD5, KRAS, PRKAR1A, FGF7, SYT7, HMOX2, GCDH, BMP4, VASH1, PLA2G5, C3, H3C1, NLRP3, RPS26, FGF19, PIF1, NDUFV2, PRKD2, TAF5, HEMGN, PSMA7, IL12B, BCL2L1, THOC5, FLCN, SLC17A3, RPS10, TCF7L2, ACER1, TP73, IFIT5, GADD45B, SPART, DRD1, IMPACT, SALL1, CFAP263, SPARC, ARHGAP1, SLC7A5, DNMT3L, AKT1S1, SEC22B, DDX11, JUP, CFP, F2RL1, AXIN1, RANGRF, GIGYF2, CEBPA, C9, RAG1, CYYR1, CAMK2A, TMEM120A, RPL27A, LCMT1, BAAT, DLG1, CCL1, PSME3, ALDOB, HCRTR1, GRM1, RNF208, PRDX5, RHOG, NLN, RTN4R, XBP1, RAMP1, PSMA3, GTSE1, BIRC7, PPARG, ZFPM1, DLG4, POLR2F, RNF144B, SLC4A11, NOG, FLT3, SDK1, FGF2, ZAP70, LHX5, WFDC1, ABCC9, CSNK2A3, BMP6, FBXL2, ZP3, MTOR, FBXL4, FGF10, RAPGEF1, FAM20A, PDZD8, INPP5K, OR8U9, CAMK2D, NCAPD3, CHST4, IL4, ATP6V1C2, CCL24, NR4A3, MSTN, UPF2, H2BC21, U2AF2, H2AC6, SERPINB8, MRPL35, CFB, RAD18, FXYD3, TRAF6, RPL5, NGF, MYD88, PTCH1, DDX5, PPEF2, EDNRB, DEPDC1, NPPB, OSBPL5, MUCL3, PSMD1, ATP13A3, BCL10, CD8B, TRPM2, CCL21, DAB2IP, EIF5A, RPS6KB2, MARK2, SARM1, RPS6KA6, CD99, CYBB, CIMAP3, PMEPA1, FCF1, MT-CO2, YWHAG, PSME2, MIF, ZSWIM4, AGBL4, CSNK1E, DEDD2, OMG, NEK2, AP2M1, SIRPA, ANXA6, FGFR3, KIF11, SPRY4, MAP3K12, ACVR1B, H2AX, BARD1, IL23R, PLEK, BLM, NDUFAF5, IFIH1, TGOLN2, PDGFB, BCL2L2, GCM2, CEP72, RPL4, CCSAP, RGS4, GRB2, MACROH2A2, CCNB2, NUP62, MAP2K7, SPHK1, PSME1, CHMP2A, TNNT3, ARTN, ATG5, NOC2L, POP4, DGKQ, WIPI1, LRRC4B, STK24, SHH, RHOBTB1, UBA52, PSME4, IL12RB1, MRPL9, HOXD3, RIMS2, CDK5RAP2, PIP5K1B, ENPP2, PIN1, ARPC4, DYM, QPCT, TGM1, MSL3, POLR2K, RPS29, NCOA6, TLR4, WRN, IL12A, PRKDC, LATS2, NOTCH2, KLF10, EIF4A3, PSMA2, CCL15, MAP3K14, SPP1, P4HA1, RECK, CDK3, KAT2B, CFLAR, ALKBH3, CCR1, TNFSF10, SLC2A1, GRPEL1, UBQLN1, MRPS17, FADS1, HDAC1, ZBTB1, EPB41L3, PLPPR5, PPM1E, PAX2, NLRP13, IRGM, EZH2, IL17RB, IGF2, GABRG2, WFS1, ELFN2, TPD52L1, NUDT19, CRY2, SUGP1, SECTM1, PDE4D, RPS27A, PLCG2, WNT2B, LSM5, NEDD4L, GCLC, SGSH, TRIB1, ENPP1, TIRAP, H2BC5, NODAL, FPGS, GNG11, FZD9, CTR9, NFKB2, PRMT1, IRAK4, GTF2H2, ABL2, SOST, MMP14, SRGAP1, CHST6, EIF1, ARSK, TRPM4, GJA4, IRS1, ADH4, LPAR1, MAPK8, LSM3, AKT1, HSP90AA1, IL22RA1, TTLL3, LHX2, CAPRIN2, COPS7A, RORC, NME4, NOS1, DOCK1, ATF6, ALB, FABP5, LAMTOR5, GRP, RNF168, LEFTY1, FZD8, USP9X, USP28, TNFRSF10A, AMBRA1, ATP2B3, VAV3, KCNJ2, SNX18, AKTIP, ARF6, INHBA, RIMS1, BMP8A, GDF7, OR5T1, TXN2, ARFGEF1, PCBP3, SPRTN, TAB2, MMP24, CKAP5, GNB4, HSPA5, CUL2, RYR2, TRAT1, VAMP3, PPP2R1B, IL6, TNFRSF6B, TULP1, STK11, WDR5, EMP2, ZC3H15, EIF4EBP2, SRGAP2, RAD17, TUBG1, HAUS1, RORA, NKX3-1, TXNDC2, ITGB5, RNF144A, PCTP, PDHA2, FADD, GABRA3, TP53BP1, SELE, TIMM17B, GSTP1, IFIT3, G6PC2, NCKAP1L, MCMBP, VCP, TIE1, CHST5, MVK, CTNNB1, CSF1R, PLA2G1B, GPR18, ADAM15, TFIP11, UQCRB, PFKFB1, CDCA5, TNFRSF1A, ERMAP, PTK6, NCOR2, HSPH1, RYR3, SOSTDC1, RPL3L, DNM1L, HLA-DRB1, PRKACB, GPR155, NECAB2, OR4D6, PRKCE, CSTF1, RPL15, HCST, CALCOCO2, IGF1R, THBS1, CYP27B1, IL10RA, FAT4, PTGES3, PRKCA, CX3CL1, C1QC, APOE, ANK2, RPL31, TWIST1, BCAM, NFKB1, CDH13, MRPS10, GNG12, MAPK4, ELANE, TSKS, CCL5, NDC1, TMIGD3, NCBP1, CCL4L1, PPP3R1, UTS2R, POLRMT, GULP1, TMC8, DUSP2, TPR, CSNK2A1, ATP6V0A4, AMH, SYS1, CALCR, SRP19, PRF1, TRAF3, SETX, LGALS9, TDP2, BECN1, FAM53B, CSTF3, HRAS, RPS24, MAPK1, IL10, PTK2, VEGFA, MT3, TP63, NOTCH4, TRAF7, ETFRF1, ASTL, VAMP8, SOD2, GNG10, NXT2, PDCD1LG2, KRT31, LCMT2, PIK3CA, ZDHHC4, TP53I13, UBQLN2, NLRP7, PRPF8, CLN8, BBS2, BMF, MAP2K2, CTAGE9, IL26, MYOM3, CCL4, ENSA, CENPA, ZNF260, RAC1, LARGE1, FGF4, BNIP3, WNT10A, TIMM17A, MIA, UBC, LPL, CDH22, SDC1, FXN, SMAD4, INPP5D, CARD16, HTR2C, ARFGAP3, RAD51, TIPRL, CDK5RAP3, GUCA1C, CHMP3, WDR55, ZNF254, BRCA1, RHOV, HTRA2, NUDT21, RPS19, ZBED3, PDK1, OAT, GABARAP, RCC2, LPCAT1, THOC3, DUSP6, KLRC1, NRP1, MRPL53, PDPK1, LAT2, ECM1, TTBK2, DAD1, PDE12, SOCS6, KAT8, CDC73, RAVER2, SGSM2, SAC3D1, LYZL1, AIF1, ELF3, MT-ATP6, IGF2BP1, LIPE, SPIC, FBXO32, IRS4, LIPG, MYO18A, DCUN1D3, CST3, RBM5, B3GALT1, VNN1, GATA3, EGR2, IGF1, SIX4, NFKBIB, OSMR, RBMX2, PIAS2, ARRB2, SRSF10, SOX4, SLC2A4, FGR, IRS2, F2, SLC39A14, APC2, TSPAN5, GDF9, MME, FUCA1, ERCC4, SCN1A, CCL11, HYAL1, MMP1, SYNJ1, ZACN, INTS3, PRSS37, ZPR1, MYH9, ID2, CYB5R3, PILRB, GRIN2B, ANAPC10, PPP1R9A, AKR1C3, KCNN1, FFAR2, C4B, ANG, IL17F, CREB5, ATP6V1H, SERPINB13, ATP8A2, FLT4, RIPK4, H2BC12, EIF5B, PPP1R9B, STUB1, ZC3H12A, RPS28, CACNB3, ACAD9, P2RX2, BIRC3, PTTG1IP, BMP7, TAF4B, RAB18, ARHGAP18, RPA1, DDB2, MT2A, ITM2C, ARSH, CDK5RAP1, PDE1A, FSCN1, ICAM1, LTF, CDH11, CD274, LPCAT3, CCT5, CDC42, TOPORS, TAB1, CETP, KLHL11, COPZ2, EGLN3, PLPP4, CRLF3, TRAF1, NCF4, RAD9B, ADAM22, HMOX1, CCDC88A, GDE1, AK5, GCLM, ACOX1, MRPL10, CAT, TMPRSS2, PPT1, CLRN1, PSMB6, NCEH1, HCLS1, CHEK1, WNK2, SESN2, SLC20A2, SRPK2, RAB27B, BCL6B, TMEM150C, TAPT1, SHB, FAF2, PLEKHH2, CETN2, NMUR1, ABL1, PLCB1, TIMM44, MINK1, CGA, IGFBP4, TCF3, FMR1

Column: DataSheet_1.xlsx-Supplementary_file_1-Unnamed_58
Caption: R-packages limma (28) and clusterProfiler (29) respectively. The gene set libraries for GSEA ( **Supplementary File 1**)  Gene set library for GSEA  Click here for additional data file
Genes (837): LEPROT, ACTC1, PHKA2, POLR2E, PTPRA, CORO1B, ACAD10, TNNT2, NME8, LEFTY2, IRS1, SET, SCRT2, PDE4D, B3GALT2, HBA1, TYRO3, FCRL3, CALU, CENPF, CALCOCO1, SORBS1, PRKCE, HTR6, PIK3R1, POM121C, CYP11A1, IGL, DUSP22, SPRED1, MYD88, FOLR2, ITK, MRPL1, ASPRV1, PA2G4, SORL1, CDH15, ERC1, RAB8A, IBSP, FRMD7, GRM4, POLD4, FBXL7, TUBG1, CRYAB, ADGRL4, MAT1A, RACK1, EIF2S1, KLRC2, CLIP3, NR2E3, LYZL2, PLPP3, PSMB3, UGDH, RAD51, RPL6, SMAD4, B3GNT5, RAMP2, CASQ1, PGR, ERBIN, CACHD1, STON1, CYBA, CDKN3, LDB1, SPHK1, WDR45, LIPE, VEGFD, ITGB3, DQX1, NEUROG1, MDH1, F2RL1, CCND1, F11R, SGSM3, GJA1, NUP155, FAM234B, CERS1, SLC30A2, OR51I2, TMEM150B, PEF1, NRP1, MAGED1, IL12B, LRRC4C, EIF2AK4, TPD52L1, TRIAP1, PIKFYVE, APOE, ZNF253, SLC25A19, DEDD2, LIPT1, TPM1, SRGN, ANKRD34B, GUCA1B, RHOBTB2, GRIN2B, ELFN1, BRCC3, PRC1, RBM26, FAM107A, DDX53, RPS21, HDAC2, CXCR4, ANO1, PTGER4, SULT1A2, CAMK2D, HTRA2, VEGFC, NEK2, CD38, RPL9, PTK2B, MT3, IL18, MPV17, EIF4A2, DSTYK, CP, NEDD4, ATF5, PRKDC, PRKD2, EIF4G1, VCP, RIOX1, NCOA6, SRP19, DHX15, CEBPG, TBC1D5, RPS6KB1, DAPP1, EHD1, BCR, PCDHA6, PTPRC, SETX, BEX3, PKHD1, PPP3R2, PIGX, GPR88, SDK2, TREX1, ZRANB1, SOST, EZR, RPL27A, LTB, SOX3, SQLE, TMEM64, MYL12A, TBK1, SLC17A2, PTTG1IP, GLDC, CCL3, ARID2, C8A, SEC22A, NME6, TXNDC8, PDGFA, PDE4B, SOX17, RIPPLY1, KCNJ16, CD1A, NPAP1, SLC16A10, VAV1, CCL21, CCR10, KMT2C, PIK3C2B, U2AF1, STMN2, CHMP7, INS, TNFRSF8, CCL20, STK10, PDCD6IP, XRCC6, CSNK1E, TP63, SKIC8, TNFRSF10B, PRKACA, HSP90AB1, SOX8, TMEM100, HNRNPA1, SCP2, GDF7, FMR1, ECSIT, IL23R, GABRA2, RPS13, MRAS, GATA6, CDKN2B, CUL2, POP4, STC1, TNFAIP6, ACOX1, PRKCQ, CCL4L1, ARNT, EEF2, GRM8, CHMP6, FGFR4, SPIDR, PRDX2, PTK6, ABCA9, RPS27, IFT122, PRG3, SIVA1, TIMM17A, EIF2A, CD274, TIMM10B, GEMIN5, RPL5, DCBLD2, ARHGAP1, ACADS, GJB2, NOTCH1, ARF1, CARD14, TYSND1, RPP30, PIK3R3, RAVER1, BCL2L1, CHST4, GABARAPL1, COG7, TIMM10, RECK, PPARG, CCL11, ACTL6A, P2RX1, SNF8, PDK2, ABCB11, ANAPC15, RNF111, CTRB2, ALDOA, STUB1, LSM4, CDK2, GLIPR1, PLCG1, IL26, CD24, STAT4, MRPL36, TIMM17B, COG4, DACT1, EDA2R, CYP11B2, MT-CO1, IPO13, CDC42, IFIH1, INTS9, NEK10, CAPRIN1, CDH22, RPE65, LYPD6B, ANAPC11, SESN3, BIRC2, SRPK1, PIP5K1C, SLC24A1, HYAL4, EDN3, LLGL2, DOCK7, CHMP2B, ADH5, RBPMS2, SCHIP1, PUM2, GNG11, LDLRAP1, JUP, WNT3A, SOX4, RGCC, BCL10, PSME2, FGF1, POLR2L, CAMK2B, PRPF3, CTNNB1, SLC2A1, CREB1, YWHAE, HUS1B, MRPL54, EFS, SEC63, IL17A, SMU1, MET, SLC2A2, F2R, CYP2J2, GATA1, HLA-DRA, SEMA3E, RFWD3, LCE3C, SLC39A5, STARD10, PSEN1, POLR2B, IER3, EP300, CCL5, BRAT1, GPLD1, PSMA3, PAPOLA, FKBP1A, EPPK1, PAN3, NDUFV1, RRP12, CCNB1, FCGR2B, THBS1, SCARB1, PTK2, SULF1, TRAPPC5, HRAS, TBC1D30, AP2A1, SLC24A4, PSME3, NPHP3, PPP1R8, MARK2, ADH7, HLA-DPA1, C6, PSMA6, RGS1, CEP43, ADNP2, XXYLT1, IKBKB, NKX3-1, CLN6, IRF3, IL1A, IL17D, NCOA3, RHOA, CARD18, IL5, SHE, ATP2A2, LIMS1, GFI1, CXCR2, PITPNM1, RAPGEF1, HID1, VHL, BLVRA, WASHC1, DYRK2, SIAH2, CLN3, FES, BEX4, EXO1, IGF1, FGF5, DYRK3, APOBEC3C, NPLOC4, ENPP1, ALX1, INPP5F, TOM1L2, TCF7L1, GADD45G, FLT3, VIL1, GAS6, ATRX, IL1RN, NFKBIA, MAP3K8, PPM1F, RNF125, KDM2B, GTF2H3, HMGCR, LIPF, BCL9L, CHST3, SAA2-SAA4, NDUFS3, TDP1, PLK3, IRAK1, B3GALT1, TEX264, RAD52, PRKAR2A, SPARC, ARL2, ITGB4, TDO2, CD1D, BBS2, ANP32B, FOXA2, FXYD1, DLG1, SFN, ABTB2, CDC7, POLG, MTOR, GSDME, NDUFAF6, CDKN1A, TRIB1, CEP76, FTCD, PLCG2, ELK3, BAK1, ABL1, ZNF568, BLCAP, RNGTT, ARFGAP2, TMEM9B, LITAF, LGMN, CDK5RAP2, D2HGDH, PPP1R10, ACER2, FOXN1, COL4A1, ID2, USP9Y, CCKBR, BLK, ATP6AP1, ENPP3, RAP1A, COLGALT1, EDN1, OPRM1, CCL17, EDN2, SEC22B, ARPC2, PXN, HCFC1, PIK3C2A, BLOC1S1, PXK, MAPK9, WWP1, GLRA3, TRMT44, CYP27B1, P4HA2, ANAPC16, TDRD12, PAEP, VAPB, TP73, THOC7, FXYD2, EXT2, LCK, CPS1, PIK3CG, RDX, IGFBP3, NUF2, CHST1, LATS1, ITGB1, ZFPM2, KCNJ15, CASP10, PTPN11, SGCE, TOP2A, EZH2, TRAF6, LGALS9, ZBTB1, STK25, PLBD1, ACSM4, CDH12, SLC30A1, MC1R, AKR1C4, TPX2, KCNMB4, BGN, DDAH1, RPA1, KIT, LSAMP, CDC42EP3, MAPT, IFIT3, GLRX3, IFNW1, GALR3, DNM1L, BRIP1, TXN, UBQLN1, AP2A2, GPNMB, MRPS14, ADRA2A, DDX5, DPF1, SDF2L1, GALC, HTR1B, GATA3, ESR1, HSD11B1, TNFSF11, RIPK2, DEFB134, KIF2C, BARD1, CALCRL, SULT2B1, PIN1, PRKCA, CTSA, LPL, ITGB2, MAP2K1, ANK3, MT-ATP6, AK6, CHKA, PIAS1, NCBP2, HDAC5, UQCRB, ADAMTS12, RASSF1, IRAK4, SLC27A5, SIRT1, WNK3, LEO1, EIF5B, LYN, IL21, MMP2, ZHX3, MIF, KCNN3, ADAP2, FYN, TWIST1, RPS5, ESAM, FABP6, PSMD1, MBD2, ELK1, HACD3, TBC1D10A, ACSM6, CETN2, ATG7, PSME1, GPX1, POLR1H, CLPP, SIAH3, RLN1, RANBP1, EIF4EBP3, RPL3, RAB5A, ADORA1, SLC20A1, TLR2, IFIT1, ATP13A4, CSNK2A3, VAMP4, LPAR3, KIR3DL2, SPTLC1, PIP5K1A, ESRRG, RORA, ATP6V0A1, ZDHHC19, SSTR5, PRKACG, CDK5R1, DUSP6, RNPS1, NOG, ACTL6B, NUB1, PRKCB, CEP63, PSMA1, PELI3, RPS27A, BRAF, PRDX3, RHBDD1, ITGAM, TNIP2, APC2, UBA52, ATF4, C9, BIRC5, BECN1, VAMP1, GUCY1B1, NLRP12, ARSL, SINHCAF, BBS10, IGF1R, SESN1, RHOB, B3GALT5, TYK2, NR1H4, PSME4, MYSM1, MT1X, CRIPTO, SUN3, TERF2, KLF10, TNFSF10, METAP1, MIA3, GRB2, CLCF1, ARFGAP3, PAK4, GATAD1, PIGC, STAP1, TPR, ENO1, RRAS, IFNG, GPR33, IPO5, PRKD1, PPP1R12A, DDB2, ARPC5, RPAIN, AKR1C3, CEBPA, MAF, H2BW2, PTCH1, KCNE1, RPS28, NDC1, SRC, SEC31A, PLPP1, CRK, NFATC3, RPL30, CTF1, MINK1, KRT19, UBA1, COX7B, FZD7, SPI1, TRPM1, KLHL12, VAMP2, HIF1A, FASLG, PRKCD, BLM, CD40, LTA4H, NLRP13, AMIGO2, CFTR, GMNN, CCR2, SPIB, POLD1, TSHB, PRKCZ, TXNDC12, DAB2, OR4M1, GNG10, CTAGE8, COASY, UPF1, PRKCI, HSP90AA1, ASPSCR1, SMPD2, EHD3, PPP2CB, GRIA1, CCL19, PPP1R9A, THRB, C1QC, TRIM32, SETMAR, VASH2, KIF11, PRDX1, PLPPR5, CTBP2, MRPL10, NOX1, NPEPPS, GRIN2A, TSKS, NOX5, C7, SKP1, OR7A17, BMP2, POLR2D, PIP5K1B, DDX1, ARHGAP17, ARF6, LEPR, PROZ, HHLA2, GATA2, FGF19, FN1, ARHGAP6, BBC3, MDM2, RTP3, OR8U8, NR2F2, CCL24, MRPS11, MAP2K7, ANAPC5, TCIRG1, NFKB1, PDGFB, PRDX6, SCCPDH, TGFBR2, HPSE, SIGLEC1, NUP62, COL6A2, MT-CO3, USP13, SLC17A4, NRG1, DOP1A, SPRY4, ATP2B2, HPN, RAD50, MYBPHL, CACNB4, TNFSF12, G6PC3, OGN, RAC1, CSTB, ZNF354A, UBC, FCHSD2, SLC25A17, PDHA1, INHA
